Gene lists read by software from the paper's tables and supplementary files (Rummagene). Names were converted to human gene symbols, whatever the organism studied; row order is not kept.

Genes (5): CYP3A4, MAPK8, TCF20, MAPK14, CDK2
Column: elife-81850.nxml--Protein
Caption: predicted key allo-residues in 7 human proteins were mutated in a variety of cancers (**Table 1**)  Predicted key allo-residues that were mutated in cancersARPTPN1CDK2CSNK2A1MAPK14MAPK8CYP3A4

Genes (7): CDK2, CSNK2A1, MAPK14, PTPN1, MAPK8, AR, CYP3A4
Column: elife-81850.nxml--Gene
Caption: predicted key allo-residues in 7 human proteins were mutated in a variety of cancers (**Table 1**)  Predicted key allo-residues that were mutated in cancersARPTPN1CDK2CSNK2A1MAPK14MAPK8CYP3A4

Paper: PMC9981151
